Paper: PMC5485996
Source: Rummagene, which extracts columns of genes from supplementary tables. Genes are given as human symbols even where the study used another organism, and not in the table's order.

Column: ijms-18-01172.nxml--Target
Caption: of EZH2 protein and their roles in regulation of gene expression are listed in **Table 1**  EZH2 targets and their roles in gene expressionhistone H3GATA4RORαERα/β-cateninPAFAKTRelA/RelBSTAT3AR
Genes (5): AKT1 AR GATA4 PCLAF STAT3
